Source: Rummagene, which extracts columns of genes from supplementary tables. Genes are given as human symbols even where the study used another organism, and not in the table's order.

Genes (10): SEC24C DNAJA1 ATP5F1A CAPN1 RPS28 TECR LSM5 U2AF2 PSMB4 MRPL10
Column: bsr-43-bsr20230609.pdf-1-Protein_Gene_ID

Genes (6): CCL20 TIMP1 CSF2 IL22 IL5 HPRT1
Column: bsr-43-bsr20230609.nxml--Primer
Caption: tested gene were designed using the Primer-BLAST software (http://www.ncbi.nlm.nih.gov/tools/primer-blast) (NCBI, U.S.A.) and listed in **Table 3**  Top 10 down-regulated proteins from pathways that were enriched by P. micra infectionMT-CO2ACOX1ATP5PBNDUFS3YWHAHCUL1SNRPD1PPA2RBM17MCM3

Genes (10): ATP5PB PPA2 ACOX1 CUL1 NDUFS3 MT-CO2 SNRPD1 RBM17 YWHAH MCM3
Column: bsr-43-bsr20230609.nxml--Protein_Gene_ID

Paper: PMC10272962
